Paper: PMC5419584
Source: Rummagene, which extracts columns of genes from supplementary tables. Genes are given as human symbols even where the study used another organism, and not in the table's order.

Column: leu201749x1.docx-2-Symbol
Caption: Click here for additional data file
Genes (339): A2ML1, ACO1, ACSS3, ACTC1, ADAM32, ADAMTS18, ADAMTSL3, ADARB1, ADCY3, ADGRF4, ADGRV1, AGL, AKR1A1, ALKBH8, AMOTL1, ANGPT2, ANKRD30B, ANKRD36C, APOB, ARHGAP24, ARID4A, ARL13B, ARMC8, ASH1L, ASIC5, ASTN2, ATE1, ATM, ATN1, ATP6V0A4, AUTS2, B3GNT2, BBS4, BCL11B, BMPR2, C6orf118, C6orf89, CACNA1S, CACNB2, CADPS, CAPN13, CARMIL1, CAT, CBLL2, CCDC150, CCDC198, CD109, CD40LG, CDC25B, CDC42BPB, CFAP251, CFTR, CHD8, CHRNA3, CKAP5, CNTNAP5, COL12A1, COL19A1, COL6A6, COL9A3, CSMD1, CSRP2, CTNS, CTRB2, CTSG, CTXN3, DAAM2, DAOA, DEFB126, DGKB, DIDO1, DMD, DMXL2, DOCK10, DSG1, DUOX2, EBF3, ENKUR, ENPP4, ENTREP3, EPB41L1, EPX, ERAP1, ESCO1, ESX1, EYA1, F5, F8, FAM161B, FAM171B, FAM184B, FANCA, FAT1, FAT4, FBN3, FBXO46, FBXW7, FEM1C, FHDC1, FILIP1, FIP1L1, FKBP5, FLT3, FNBP1, FOLH1, FSIP2, FUT6, FXR1, GARRE1, GET1, GLI3, GOLGA6L2, GPC5, GPHN, GPRC6A, GRIN2A, GSDME, GTF2IRD1, GYPA, H1-3, H1-5, H2BC26, H4C8, HCN1, HEATR3, HECTD4, HERC1, HEYL, HGF, HK3, HMCN1, HOATZ, HRNR, HS3ST2, HSPG2, ICE1, IFT88, IGFN1, IGSF3, INO80, INSR, IQSEC2, ITGA11, KCNN3, KCNQ3, KDM6B, KDM7A, KDR, KIAA1210, KRAS, KRT36, KRTAP4-3, LAMB1, LAMC1, LARGE1, LCA5L, LCT, LIG1, LIMA1, LMNTD1, LNPEP, LOC102724197, LRBA, LRP2, LRRC66, LRRTM3, MACF1, MAGEC2, MAP1B, MAP3K4, MAP7D3, MC4R, MCC, MCCC1, MEF2A, MEF2B, MEF2C, MEF2D, METTL24, MGME1, MN1, MPDZ, MUC17, MUC4, MYH7, MYO7B, NAALAD2, NAV1, NBPF9, NCOA3, NEB, NELL1, NET1, NEXMIF, NF2, NHS, NLRC3, NOL4, NRP1, NRXN1, NTRK3, OCA2, OR4D10, OR4D6, OR52I1, OR5AC2, OR5D13, OR5H14, OR5P3, OR9A4, ORC2, ORM1, OVCH1, OVGP1, PAPSS2, PASK, PCDH15, PCDH17, PCLO, PCSK5, PDE1A, PDZD2, PGM5, PLA2G4C, PLAAT1, PLEKHA6, PLEKHM1, PLK1, PLSCR4, PNPLA8, POF1B, POLD1, POLR3A, POTED, PRKCD, PRRG3, PRTFDC1, PRXL2C, PTK2, PTPN14, PTPN23, PTPRT, PUM2, RAB12, RAD21, RASSF6, RBM23, RELN, REV3L, RFX8, RGS3, RNASE3, RSPO3, RYR2, RYR3, SACK1A, SAFB2, SCML1, SCML2, SCN5A, SCRIB, SEMA3A, SEMA3E, SERPINI2, SGMS2, SH3PXD2B, SLC28A2, SLC37A2, SLC4A10, SLC4A5, SLIT2, SMG8, SMIM43, SORBS1, SPAG11B, SPANXN4, SPART, SPTB, SREK1, STAT3, STAT5B, STK38, SUDS3, SYT7, SYTL2, TAS2R13, TBC1D9, TCHH, TENT5B, TEX15, TGS1, TMEM17, TMEM177, TMEM47, TMEM59, TMPRSS15, TPTE, TRAM1L1, TRHR, TRMT1L, TRPC3, TRPC4, TRPM7, TSC22D1, TTC13, TTN, TUBB8, TYRO3, TYRP1, UBAP2L, UBR3, UBR4, UMOD, USH2A, VCF2, VEZF1, VPS13B, VWA5A, WDR3, WNK1, WWC1, XPO1, YAP1, YY1, ZC3HAV1, ZDHHC2, ZDHHC8, ZKSCAN3, ZMYM3, ZMYND12, ZNF335, ZNF429, ZNF607, ZNF648, ZNF750, ZNF804B, ZNF814, ZNF835, ZNF860

Column: leu201749x1.docx-3-Gene
Caption: Click here for additional data file
Genes (13): ADCY3, ANGPT2, CD40LG, CDC25B, FAT4, FLT3, KDR, KRAS, NRP1, PCLO, PLA2G4C, PTK2, RAB12
